Source: Rummagene, which extracts columns of genes from supplementary tables. Genes are given as human symbols even where the study used another organism, and not in the table's order.

Genes (271): ABLIM3, ACOT11, ACSF3, ACSM1, AGA, AK5, ALDH1B1, ANAPC4, ANKRD12, AP4M1, APOBEC3G, ARFRP1, ARHGAP28, ARMC2, ASCL5, ATG10, BATF3, BCR, BMP4, BNIP2, C15orf40, C18orf54, C1GALT1, C1orf50, CA13, CA3, CALR, CBR4, CBS, CCDC7, CCHCR1, CDIP1, CDK10, CDK3, CENPP, CFAP96, CHD1L, CIMAP1D, CISD2, CLEC18A, CLEC3A, CLGN, CLHC1, CLMB, CNGA1, CNKSR1, CNOT6L, CNTNAP4, COMMD10, CORO7, CPAP, CRIPT, CTSB, CWF19L1, CYB5R3, CYP2D6, CYP4A11, DEFB134, DEPDC1B, DNAH7, DNASE2, DRC8, DUOX1, DYNC1I1, EBPL, ECE2, EED, EEF1AKMT2, EEFSEC, EFCC1, EFEMP2, EIF2A, ENTPD6, ERCC6L2, EXOSC10, EXOSC6, EXTL1, FAM184A, FANCG, FARSA, FAS, FBXO31, FBXW10, FGF17, FOXE3, FOXRED1, FPR1, FUT2, GBP3, GCDH, GCN1, GEMIN7, GMEB2, GNG10, GPC2, GPR146, GPR83, GSKIP, GTF2H2, GTF3C5, HAND2, HBS1L, HEATR3, HLA-DOA, HLA-DOB, HLA-DRB1, HLA-DRB5, HMOX2, HOXB2, HOXB3, HSPA13, IFITM2, IFT88, INCA1, INO80C, INPP5A, KCNJ6, KIAA1143, KLHDC4, KMT5A, KPNA1, LARS1, LHPP, LNPK, LRRC37B, LRRCC1, LYRM4, MADCAM1, MAMSTR, MAP1LC3B, METTL24, METTL4, MLIP, MMEL1, MROH7, MRPS22, MSH4, MTRF1, NAGA, NARS2, NBPF3, NEIL2, NKD2, NMRAL1, NPIPB2, NT5C3B, NTN5, NUP85, NUTM2D, OTUD7A, PABPC1, PAFAH2, PCNX1, PDCD5, PGGHG, PHTF1, PI4K2B, PICK1, PIGN, PITRM1, PLCG2, PLEKHM1, PLPPR2, POC5, POLI, POLR3K, POM121, POMZP3, POU5F1, PRB2, PRKCA, PRPSAP2, PRSS12, PRSS3, PSORS1C1, PSRC1, PTGER3, PTK2, PVRIG, QSOX1, RAB36, RAB3IL1, RASA3, RBBP8NL, RBIS, RCBTB1, REXO5, RFWD3, RHBDF1, RNF24, RNF8, RPL10A, RPL36AL, RPL9, RPS23, RPS28, RRP7A, RSPH14, RTBDN, SARDH, SCAPER, SCRG1, SDCCAG8, SFXN4, SH3PXD2B, SHC2, SLC16A8, SLC25A32, SLC27A3, SLC2A4RG, SLC39A10, SLC5A9, SLC7A9, SLC9A3, SLC9A8, SMAD9, SMIM19, SMTNL1, SNRNP25, SNX21, SNX31, SNX32, SPIRE2, SRD5A3, STAG3, STAP2, STMN3, SULT1C2, SVBP, SYPL2, TAP2, TBCA, TBX2, TEN1, TENT4A, TMBIM4, TMEM244, TNFRSF14, TPSB2, TRAPPC12, TRIM35, TSEN2, TSPAN14, TTC34, TULP4, TVP23B, USP33, USP35, USP36, VARS2, VIM, VPS9D1, WDR5B, WFDC3, WFIKKN1, WWOX, YTHDC2, ZDHHC24, ZDHHC3, ZNF276, ZNF429, ZNF454, ZNF493, ZNF528, ZNF534, ZNF589, ZNF708, ZNF718, ZNF738, ZNF83, ZP3
Column: 12672_2025_2168_MOESM1_ESM.xlsx-Sheet1-probeID

Genes (268): ABLIM3, ACOT11, ACSF3, ACSM1, AGA, AK5, ALDH1B1, ANAPC4, ANKRD12, AP4M1, APOBEC3G, ARFRP1, ARHGAP28, ARMC2, ASCL5, ATG10, BATF3, BCR, BMP4, BNIP2, C15orf40, C18orf54, C1GALT1, C1orf50, CA13, CA3, CALR, CBR4, CBS, CCDC7, CCHCR1, CDIP1, CDK10, CDK3, CENPP, CFAP96, CHD1L, CIMAP1D, CISD2, CLEC18A, CLEC3A, CLGN, CLHC1, CLMB, CNGA1, CNKSR1, CNOT6L, CNTNAP4, COMMD10, CORO7, CPAP, CRIPT, CTSB, CWF19L1, CYB5R3, CYP2D6, CYP4A11, DEFB134, DEPDC1B, DNAH7, DNASE2, DRC8, DUOX1, DYNC1I1, EBPL, ECE2, EED, EEF1AKMT2, EEFSEC, EFCC1, EFEMP2, EIF2A, ENTPD6, ERCC6L2, EXOSC10, EXOSC6, EXTL1, FAM184A, FANCG, FARSA, FAS, FBXO31, FBXW10, FGF17, FOXE3, FOXRED1, FPR1, FUT2, GBP3, GCDH, GCN1, GEMIN7, GMEB2, GNG10, GPC2, GPR146, GPR83, GSKIP, GTF2H2, GTF3C5, HAND2, HBS1L, HEATR3, HLA-DOA, HLA-DOB, HLA-DRB1, HLA-DRB5, HMOX2, HOXB2, HOXB3, HSPA13, IFITM2, IFT88, INCA1, INO80C, INPP5A, KCNJ6, KIAA1143, KLHDC4, KMT5A, KPNA1, LARS1, LHPP, LNPK, LRRC37B, LRRCC1, LYRM4, MADCAM1, MAMSTR, MAP1LC3B, METTL24, METTL4, MLIP, MMEL1, MROH7, MRPS22, MSH4, MTRF1, NAGA, NARS2, NBPF3, NEIL2, NKD2, NMRAL1, NT5C3B, NTN5, NUP85, NUTM2D, OTUD7A, PABPC1, PAFAH2, PCNX1, PDCD5, PGGHG, PHTF1, PI4K2B, PICK1, PIGN, PITRM1, PLCG2, PLEKHM1, POC5, POLI, POLR3K, POM121, POMZP3, POU5F1, PRB2, PRKCA, PRPSAP2, PRSS12, PRSS3, PSORS1C1, PSRC1, PTGER3, PTK2, PVRIG, QSOX1, RAB36, RAB3IL1, RASA3, RBBP8NL, RBIS, RCBTB1, RFWD3, RHBDF1, RNF24, RNF8, RPL10A, RPL36AL, RPL9, RPS23, RPS28, RRP7A, RSPH14, RTBDN, SARDH, SCAPER, SCRG1, SDCCAG8, SFXN4, SH3PXD2B, SHC2, SLC16A8, SLC25A32, SLC27A3, SLC2A4RG, SLC39A10, SLC5A9, SLC7A9, SLC9A3, SLC9A8, SMAD9, SMIM19, SMTNL1, SNRNP25, SNX21, SNX31, SNX32, SPIRE2, SRD5A3, STAG3, STAP2, STMN3, SULT1C2, SVBP, SYPL2, TAP2, TBCA, TBX2, TEN1, TENT4A, TMBIM4, TMEM244, TNFRSF14, TPSB2, TRAPPC12, TRIM35, TSEN2, TSPAN14, TTC34, TULP4, TVP23B, USP33, USP35, USP36, VARS2, VIM, VPS9D1, WDR5B, WFDC3, WFIKKN1, WWOX, YTHDC2, ZDHHC24, ZDHHC3, ZNF276, ZNF429, ZNF454, ZNF493, ZNF528, ZNF534, ZNF589, ZNF708, ZNF718, ZNF738, ZNF83, ZP3
Column: 12672_2025_2168_MOESM1_ESM.xlsx-Sheet1-Gene

Paper: PMC11979009
